Paper: PMC5999774
Gene lists read by software from the paper's tables and supplementary files (Rummagene). Names were converted to human gene symbols, whatever the organism studied; row order is not kept.

Column: zgfazz-14-2-79.nxml--Gene_name
Caption: 以SPC-A-1国人肺腺癌细胞为基准，GAPDH为内参，CPA-Yang3为待测细胞样本。细胞总RNA经Trizol试剂(GibcoBRL, Carlsbad, USA)抽提后，行RNA逆转录(Promega, San Luis Obispo, CA, USA)。按ESM1、VEGF-C、IL-6、IL-8、AR序列设计引物(**表 1**)  ESM1、VEGF-C、IL-6、IL-8、AR、SVIL和FN1的PCR引物Primers for real-time PCRESM1VEGF-CIL-6IL-8ARSVILFN1
Genes (5): AR, ESM1, FN1, IL6, SVIL
